Gene lists read by software from the paper's tables and supplementary files (Rummagene). Names were converted to human gene symbols, whatever the organism studied; row order is not kept.

Genes (2196): POU5F1, UTRN, MCL1, WARS2, GRIK1, HIF1AN, ASL, KCNH7, GABRE, CCNB1, SPR, TNKS, CDO1, TAOK2, FGR, NOX4, CHIT1, NFATC1, NPY5R, PDE6C, MTHFD1, SLC15A3, GFER, USP14, MPL, DHPS, GRIA4, P4HA1, HRH4, MTHFD2, ATP6V1C1, TPSAB1, AKT1, SLC16A7, CYP2C19, FES, CNR1, SOD1, GSR, CHEK1, SSTR5, NDUFA8, DHH, INPP5D, SLC22A8, SMARCA4, HMOX2, PI4K2A, PSEN1, RGS4, CRH, GNG2, MME, ATP1A3, SLC22A6, GABRB3, GANC, KCNH4, CYB5R3, SLC6A9, ME1, DNMT1, ZACN, KDM6A, TPO, KCNA5, CDC42BPA, MKNK1, KCNK15, AKR1C1, MTOR, HTR1D, SPHK2, OTC, UCKL1, SQLE, SGK3, SRF, CLK1, P2RX4, PSMA1, POLR2A, PIK3C3, SIRT1, SOD2, ABCG2, PSMD2, TFF2, CYP4A11, TOP1, SLC29A4, MMP24, PIM1, MET, FASN, LTF, BIRC3, NR0B1, ALDH1B1, ADORA2A, SCN9A, AMY1A, TRPC3, SCN8A, TRPV6, STAT5B, PIKFYVE, SRD5A2, ITGA2, CASP1, DDR2, NEUROD1, KCNV1, PDE6A, CKB, EPHX2, MT-CO3, TAT, GSTM1, INSR, SLC7A8, PKD2L1, AARS2, GSTP1, GUCY1A2, BAZ2A, GABBR1, EIF5A, CDC42, HDAC5, MMP25, PARP2, HAPLN4, CDK15, LRRK2, OXCT2, POLD1, S100A2, NEIL1, NR1H4, KYNU, CCND1, TUBG1, SOAT2, LPAR1, GAMT, KCNQ3, ASRGL1, SLC12A2, GPR143, EHMT2, KDM3A, PDE4A, GPX1, SMAD2, ALKBH3, GJD3, NR1H3, PRKAA2, CHRM5, ANPEP, BTRC, KCNH6, CHRM2, HSPA5, SLC5A2, PSMA2, CA11, HMGCS2, PPIC, TRPC1, CSNK2A2, PTK6, PIK3CG, NPPB, PTGS1, PRKCI, CCR2, BCAT2, PDE2A, ITGA2B, HSD17B8, GABRR1, NOS3, METAP2, SMN1, WDR5, POLB, COX7B, ORM2, OAT, GOT2, DRD4, PTPN1, CYP17A1, CBR1, P2RY1, KCNJ1, SIK1, INCENP, PDE1C, SFRP1, CCR1, KCNJ8, SCN5A, SULT2B1, PSMB3, RPL11, BLVRB, ANG, TRPM5, TP53, PYGM, PRLR, TBXA2R, SERPINE1, SYK, PLD2, TRPC4, CPS1, ACO2, GCGR, NFKB2, TRPA1, CTSG, NDUFV3, CLCN3, CARM1, ATP2A1, KRT12, PROZ, BRDT, PDXP, GCLM, PANX3, DNM2, MGST3, PLA2G1B, ADCY5, UGT1A6, HMGCR, CTSA, IL17A, NDUFB6, PSMD1, ACSS1, CDK5, TLR4, UCP1, POLA2, MMP23B, COX5B, SLC25A15, CYP3A7, AKR1C2, UCHL5, CD38, HTR4, NOS2, MAP3K2, LSS, KHK, GSTM4, PRKX, NDUFB10, MAP2, SCNN1D, PHYKPL, RSL24D1, SLC23A1, EPHA10, PDXDC1, MMP16, KCNA7, BIRC7, RDH13, PTPN6, CPT1A, TMLHE, PIK3R1, PSMB10, LIG3, PANX1, SEPSECS, DAO, SENP2, AVPR1A, SLCO1B1, KCNN1, AURKB, GCK, CA12, TRPM7, KCNJ10, COX4I1, BDKRB2, PLK3, CYBA, ABCB11, CTPS1, TRPM2, LDLR, PPAT, ALAS1, PLCB3, DMPK, KIF18A, NAT10, GRM6, SLC1A6, ABCC8, VCAN, APP, M6PR, PPCDC, GLYAT, RPS6KA5, PRKAG3, ADRB3, ITPR1, PYGB, CYP1B1, KAT5, KAT2B, GRIA3, ALDH6A1, CTNNB1, CHEK2, NDUFS6, CSNK1E, UGCG, GABRP, TGFBR2, RET, AKR1D1, CANT1, ATP1B2, S1PR3, PSMA7, CTSB, TRPV3, CA13, SLCO2B1, CTDSP1, KCNG1, F13A1, GSTA4, UCK2, ATOX1, SPTLC1, GATM, ITGA4, KDM5A, CACNA1E, RARA, GPR84, BRD3, KCNK13, GRIN1, MT-CO1, GABRA5, PPP2CA, CYP3A43, CA5A, FGG, GLYATL2, KDM7A, LTC4S, FGFR2, NAE1, SLC25A22, ARAF, IGSF10, AMY2A, FGA, CDK6, CACNG7, RHOA, PI4K2B, S100A4, HCAR2, VCP, PHGDH, SCN1A, ACE2, ACACB, LTB4R, TUBA4A, IL1B, PTGER2, ACE, MAPK7, MAP4, NPR1, KDM4A, CASP8, AXIN1, ATP1A2, AMT, BRD2, RPL3, ALDH7A1, JUN, CRY2, TNFSF11, GSTM2, PDE4B, MAP4K5, RPL23A, MMP20, PYCR2, EPHB2, GABRG1, VDAC2, KCNK4, CRAT, CASP3, SLC47A1, SDHC, CPA1, ALDH1A1, CTNS, GFUS, KCNK2, PSMA3, FFAR3, PRMT1, RAB9A, USP1, HCAR3, GPX3, SLCO1B3, GPR119, GLRB, CAT, PROS1, SIGMAR1, GABRG3, LIPF, ALDH2, HTR1A, HTR7, CSF1R, DYRK1A, FFAR4, CA1, IDH3B, ACVR1C, ACTA1, GRM4, PSMA8, FGFR1, MYC, STAT1, MCCC1, OPRM1, P2RY6, RAPGEF4, SLC16A8, GABRR2, MLNR, CHRNA5, CHRNB4, MMP12, MAP3K11, MAPK1, TUBB3, GLRX, F9, CCKBR, PSMA6, GABBR2, SLC38A5, GSTO2, GLS, GM2A, MAP3K1, CASR, PDE11A, KDM2A, TARS2, SPTLC2, HDAC7, PADI6, GALE, NR1I2, ADRA1A, KCNE1, EARS2, MC3R, NDUFS1, THNSL1, NDUFA5, LCMT2, RGS8, CDK2, S100A1, MCOLN3, APH1A, NCAN, GRIN3B, MAPKAPK2, GJB4, BRAF, CDK1, TRPV1, CXCR1, ACY3, SLC13A3, EIF2A, PAK6, SPHK1, PPM1D, BMP1, CHRM4, KCNC3, PTGER4, ADA, CYCS, SLC23A2, CYP2A13, OAZ2, PDK1, RPL13A, CAMK4, QPRT, SCN4B, P2RY13, NDUFB2, ALOX12, PTGIR, SEC14L2, HS3ST3A1, RXRA, ADRA1B, LCT, KCND1, TBXAS1, PIEZO1, GPR55, SULT2A1, B3GAT1, EPHB4, VCAM1, NMBR, CLCN2, APRT, MTAP, CPT2, THBD, S100B, BTK, ATM, HCN4, CAMK2G, DCK, CA9, TUBE1, MAP1A, STAT3, SNCA, RBP3, CYP2D6, ARG1, HCRT, GABRR3, KCNT2, FTCD, CA8, IMPA1, CPA2, MAP3K9, HAO2, AGTR1, DNMT3B, GLDC, TUBB8, RHO, PBRM1, OGDH, SELP, SUCNR1, HMOX1, DAGLA, PHOSPHO1, CA6, AMY2B, MAP2K5, GPR139, ACSL3, TPK1, ITGAL, HPRT1, MMAA, ACAN, RPL19, NR3C2, SIRT2, GJA9, PSMA5, TUBA8, PDE8A, KIT, CYP3A5, PIK3R3, NCOA2, NPC1L1, ADCY2, BRS3, SLC6A14, ATR, FOLR3, P2RX7, LDHB, TNK2, PKN2, CDKL2, SLC7A3, ADH1B, SCN7A, KCNJ13, S1PR2, SMAD3, GABRA3, TXNDC12, RAC3, SLC25A10, PKIA, TGFB1, PTGFR, HMGB1, HTR3B, SRPK1, ABCC9, KCND2, PKMYT1, NDUFAB1, PON1, PI4KB, HDAC1, TRPV2, SMYD2, PLK4, CAMK2A, AURKC, COX6C, CHRNA9, FAAH, HSD11B1, PRKCH, UCP2, SSTR1, FPR1, DPEP1, CTSC, ITK, ABL2, GLB1, CHRNG, P3H3, MAPK14, MAPK3, HCN2, CDK8, GJB2, PPP2CB, PI4KA, PDE7A, HTR1F, P2RY11, FECH, SLC15A2, SLC1A1, RIPK2, KCNH8, KCNG2, HDAC8, GAD2, NCF4, KCNMA1, LYPLA1, ABCC2, MALT1, MGLL, IL12B, MT-ND6, ACAT1, ASMT, DAPK3, AURKA, SCN4A, GRM2, PECR, SPTLC3, AQP1, ADORA1, RDH8, CES1, MAP3K7, ACSS2, GRM5, PREP, PORCN, COX7A1, CYP2E1, MMP1, SLC2A3, C5AR1, TPH1, TRPV5, KCNJ11, ANXA1, HAPLN1, GPBAR1, PRKAB2, NAGPA, RAF1, SLC32A1, ABL1, DHRS4, SLC25A12, GHRHR, TUBA1C, F7, LPAR3, TUBD1, PGGT1B, CYSLTR2, KCNJ5, PLA2G6, SLC16A5, GRPR, CXCR3, HSPA1A, TUBB4B, XPO1, NDUFB9, MARK1, MAN2A1, SMS, PSMB2, POU2F2, APH1B, TACC3, LTA4H, KIF11, NUAK2, SRD5A1, GLRX2, ATIC, PRKAG2, RPL8, TYMS, CYP2C9, GPX4, CD44, ACVR1, NDUFA3, AHR, KCNMB2, MCHR1, KCNF1, COX8A, MTRR, PSMB11, GRIK2, DDC, ADRB1, PRNP, CREBBP, ATP4B, BHMT, CHRNA3, SLC6A7, PDE1B, CDC25A, KCNQ2, SLC6A4, PRC1, CYP2A6, ASIC3, SLC18A1, SCD, MAP2K1, PLA2G2E, RAD51, USP13, SCN2A, PDE9A, MKNK2, SLC19A2, GJA10, HBA1, PPARD, CACNA1B, CLCNKA, PGRMC1, CLCA1, ACSL4, GHR, TNNC2, QDPR, RARRES1, MMP21, CPT1B, EDNRB, IDH1, EZH2, NR1H2, SRC, CDIPT, ESRRB, DPP4, CES3, PIK3R2, RAMP1, P4HB, ARPC1B, HDAC10, PGR, GPR17, NDUFA11, EWSR1, CYP11A1, P4HA2, FLT4, ADCY1, S1PR1, PTK2, SLC6A12, EPHA2, ITGB1, BDH1, MAT1A, MDM2, CHRM3, PSMA4, ESD, GPRC6A, STK4, PTGDR, CCL2, DPYD, KCNK18, FOXM1, GAST, NDUFS4, AFG3L2, NAGLU, KCNJ4, NUAK1, GANAB, AVPR2, CA2, NFKBIA, PRSS1, BRD4, GLRA3, SIRT3, AKR1C4, IL3, RPS6KA4, PCTP, CKM, CPB1, GNMT, ADAM28, CDK3, PDGFRA, PKD2, CALCR, LRP2, SERPINB3, HSD17B6, AKT3, MTNR1A, CLCNKB, POLE2, PNLIP, RAC1, FLT3, ALK, RDH11, MYH2, CACNA1I, SLC25A18, LSM6, PKLR, AMD1, DYRK1B, CDH2, F2, OAZ1, IDE, KCTD12, SMPD1, TUBA3C, NAMPT, ALB, UGT1A9, ADH5, AKT2, IL6, CYP7A1, MAP2K7, MT-ND5, CCR5, GRIN2B, SLC12A4, AADAT, NDUFC1, TRIO, GSTM3, COX6A2, SSTR3, ACTB, HBE1, PNKP, SDS, ATP4A, KDM1A, KDM5C, OXER1, MAPK8, TCF4, TK2, PDE6G, KCNA10, PDE6B, ALOX5AP, HSD3B1, HNF4A, NDUFB8, GSTO1, MGMT, RPS6KA2, NAGK, TLR7, KCNH1, AQP9, TSSK1B, SLC2A1, MC1R, RDH12, TGFBR1, GSTZ1, RPL26L1, ERN1, ADH1A, KCNB1, NARS2, ESRRG, PRKCB, GJB3, IL5RA, ATP1B1, C1R, CSNK1G3, SUCLA2, EGLN3, ASNS, GJA4, SSTR4, SLC22A11, PLAT, GP9, SMOX, CDK7, IDH3A, HRH3, FCGR1A, GPX8, RORC, NQO1, RXRB, FGF1, TTR, CACNA1S, EGLN2, TPP2, MAP3K10, HINT1, PLOD2, UBA3, MC4R, LDHC, GJE1, GJA5, ADRA2A, PDE1A, NCF1, GJB5, HIPK3, ADAMTS5, PDHB, CALM1, IL4I1, TACR2, CACNA1C, MMP7, BMP2, CARS2, NDUFS5, PRKCA, SV2A, SEC14L3, KCNA2, CYP26A1, H6PD, MAP3K8, B2M, PLOD3, PIK3CD, COX5A, UGT3A1, SLC2A4, MT-ND1, ATP2C1, PSEN2, CRBN, ME3, OPRD1, CNR2, MC5R, GLP1R, TEK, EDNRA, HDAC6, GSK3A, SLC10A2, FAAH2, MMP11, NDUFS7, CACNA2D4, PLAU, S100P, CACNA1G, LIPT1, ITGB6, CSAD, PRKCD, KCNMB3, HSD17B7, TXK, HDAC4, CAMLG, CLK3, LIF, PNP, ABHD6, RPL15, TUBB2A, CS, SLC6A5, CHUK, TYK2, ABCB1, OGFOD1, HCN3, EPHA6, PRKDC, MPO, AVPR1B, MMP19, RAC2, CACNA2D2, RPS6KA6, CACNA1H, KCNK3, AASS, GOT1, S1PR4, GRIN3A, POMC, SAA1, OPRK1, APEX1, NDUFV2, PDHA1, CSK, PRKCE, PDXK, TAS1R2, ASPA, POLA1, SORT1, NDUFA2, CACNA2D1, IGF2R, MMP3, ADH4, HRH2, ABCB4, PRKG1, HDAC11, EPHA1, HAGH, DGAT1, B4GALT3, NDUFB1, TOP2B, PSMB6, MMP9, PTGES, EPHB6, AZGP1, EEF2, PKM, F12, LPAR2, PRKAB1, PDE8B, TYRO3, CXCR2, ACADM, LYN, ARPC3, ASIC1, RYR1, CDC7, DKK1, GJA3, KCNMB4, CDK4, PPARG, SLC5A3, PI3, MDH2, ENPP1, P2RY2, FKBP1A, KCNJ14, CAMK1D, SLCO1A2, HAPLN3, HSD11B2, XIAP, ACVRL1, CSF1, GLRA2, SLC19A3, SPIRE2, CA5B, PAK1, BMX, CHRNA2, IDO1, SLC36A2, ALDH1A2, G6PD, NT5E, ALDH4A1, CHD1, NOX1, HIBADH, GLS2, PTAFR, KDR, GJA1, FXYD2, PCYT1A, ACTR2, SLC22A12, PPIH, AKR1B10, MBL2, CCR9, AKR1B1, NDUFA7, KCNJ15, SI, STK17A, CKMT2, EPHA8, RNPEP, SLC5A6, DLD, SGPL1, CSNK1D, NDUFB4, GSS, CYP3A4, NEU1, PTPN11, GSTA1, CTSD, CACNB4, GSTA2, CACNB1, MAPT, SCN2B, PTGR2, HSP90B1, PDE7B, RRM2B, MMP14, CA4, LYZ, CYP11B2, CHAT, KCNA1, KDM6B, NCF2, GBF1, ALDH5A1, GJC1, SLC52A2, NGFR, SLC18A2, KMO, PFKFB3, GJB1, ADH1C, CACNA1A, POLE, MAPK13, PROC, BLVRA, ACLY, PLD1, CACNG1, HMMR, FSHR, TUBB2B, NPY2R, USP7, SLC1A4, ARF1, HABP2, TAAR1, KRTAP5-2, KCNS2, SDHA, PARP1, NDUFS8, TOP2A, EHHADH, BMPR1B, CALCRL, PTGER1, RPL23, PLCG2, HSD17B4, IHH, KCNV2, ABCC1, EED, OXTR, GPRC5A, NUDT1, KRT7, NDUFS2, RPS6KA3, GABRA4, KLF4, MMP10, FLT1, PCCB, MYBPC3, GRM8, LTB4R2, CTSF, NPY1R, NDUFA12, KCNQ4, OGFOD2, PTPN2, SLC18A3, GAPDHS, CRY1, EGFR, PSAT1, RARB, SULT1E1, FOLR2, TUBB6, CDC25B, CYP19A1, NPEPPS, HCRTR1, HK2, SLK, NDUFA9, PDGFRB, KCNN4, GAPDH, LAP3, ALKBH2, GABRB1, CYP11B1, STK17B, BHMT2, TGM2, NRP1, GABRA6, IFNG, MGST1, NR1I3, DHODH, KCNH2, GRIA1, GJD2, ATP2A2, ELOVL4, RPS6KB1, ALAS2, ABAT, PSENEN, ENPP2, NPSR1, ACOX1, MMACHC, RRM1, CMPK1, CREB1, GRID2, AGXT, CATSPER4, DBH, JAK1, SDSL, SLC16A4, CYP1A1, CACNA2D3, PLCL1, GLI2, CYP1A2, ACAT2, COX6B1, NDUFA1, EPHA7, BCL2L1, ABCA1, SERPIND1, NDUFA6, SCN3A, L3HYPDH, DPP7, GPX5, ESR1, PRMT5, CXCL2, PDHA2, MT-ND3, RARG, CHRNA6, FNTA, KDM4C, NALCN, PAH, PDE4C, ADH7, VEGFA, TRPC6, DRD5, DIO1, ACHE, DDX6, SLC36A1, YES1, GJD4, CHRNE, CACNG8, DMD, CEL, EHMT1, SEC14L4, SST, EGLN1, ERBB4, THRB, PRKAR1A, COMT, EPHA4, PTPRE, GPX7, KCNQ1, CLCN7, RXRG, SLC25A13, INS, RDH5, TREM1, HPD, ARPC5, CYB5R1, ITGAV, RELA, ATP1A1, SLC8A1, ORM1, PNPO, GRID1, SCN3B, DAGLB, LDHA, ROCK2, ALOX5, SLCO1C1, PARP3, KEAP1, CACNB3, ELN, GNRHR, MYLK, GPD1, RPS6KA1, KDM4E, PDE3A, PIK3CB, GRIA2, GLRA1, IDH3G, NDUFS3, CYTH2, CENPE, ADRA2B, TRPM6, CYBB, ARPC4, BGLAP, FOLH1, PSMB1, HSP90AB1, SERPINC1, GRIN2D, FLI1, PDGFD, IKBKB, STMN4, ENTPD3, ALDH1L1, ATP1B3, IL5, SLC13A2, CA10, PHYH, REG1A, ITPR2, NR3C1, TRPM4, ACAA2, HAL, KCNB2, PPP3CA, HIF1A, SLC1A5, HBG1, INSRR, KCTD8, CRHR1, MUC2, HADH, ALPL, MTNR1B, RHOC, KCNG3, TOP1MT, RPL37, SCNN1A, IKBKG, MAP3K6, PIK3CA, GCLC, SLC9A1, RORB, BAAT, PTGIS, HHAT, CDC25C, KCNC4, POLE4, ADORA2B, CHRNA4, HTR3A, CCKAR, PADI2, NPBWR1, PDE6H, TUBA1B, BAX, ALDH9A1, GJA8, KDM4B, LARS2, PAPOLA, POR, CALY, AIFM1, HSP90AA1, HTR2A, AXL, CYP27B1, SLC38A3, AR, GRIK3, KRAS, WEE1, PIM2, CNGA3, NCOR2, ARPC2, GSK3B, CLK4, ANO1, SLC7A11, C1QBP, NISCH, AGXT2, MMP13, MT-ND4, SLC16A6, CACNG5, EPHB1, S1PR5, F10, DHFR, PAICS, BIRC5, NLRP3, MELK, RORA, NNT, COL1A1, USP9X, PRKCQ, CA7, VKORC1L1, PPP3R2, ACVR1B, PRKAR2B, MARK3, FNTB, RLBP1, UCP3, ALAD, SHMT2, CD274, VKORC1, BLK, GHSR, SLC1A7, ITPR3, PRDX2, HSD3B2, ACAD8, SLC15A4, BRD1, FYN, SIRT5, BRD9, CSF2RB, RIPK1, PPARA, NTSR1, RNASE3, MBTPS1, PPIG, CDH5, ERO1A, KCNJ6, NOS1, ALDH18A1, TACR3, CHRM1, SLC25A4, APAF1, MTTP, ITGB7, PRDX5, USP10, MCCC2, SCN1B, PCYT1B, TUBB4A, PTGER3, ESR2, NDUFB5, HPN, ITPA, PRODH, PLA2G7, AKR1A1, SLC46A1, HADHA, FDX1, MAP2K2, TRPC7, TH, NR5A1, PASK, OXT, VWF, LIG1, GRIK5, PC, GPT, APC, TTK, FPR2, KCNK12, HTR2C, DNM1, MTFMT, PAK3, DARS2, ALDH3B2, SLC29A1, EGF, NDUFA10, PHF8, TLR9, NDUFB7, SSTR2, NEU2, MAPK11, PRKAG1, CSNK2A1, PRMT6, ERBB3, LDHAL6B, GBA1, GJB7, NAGS, FURIN, MAP3K5, TNNC1, NRAS, VDR, GJC2, DRD3, AHCY, PRMT3, TRDMT1, NOXO1, PFAS, NCOA1, CHRNA10, OPLAH, PCCA, KCNA4, PPIB, CCL7, KCNA3, FABP6, CHRNB1, GAK, PPIA, HTR1B, BCHE, ASIC2, GATB, RYR2, BCL2, MAPK12, IMPDH1, MERTK, TUBA3E, CHRNB2, COXFA4L2, CSNK1G2, ABCG1, CFTR, KCNK6, ADRA1D, EPHA5, ALDH3B1, GLUL, AKR1C3, CHRNA7, DGKA, KCNN3, ROCK1, GRM3, ADAM17, USP2, COXFA4, HDAC3, PIP5K1C, MT-ND2, LGSN, TRHR, ADK, SLC5A8, KCNK10, HTR1E, KCNS3, PGD, HTR6, ASPH, L3MBTL1, HPGDS, ACADS, AZIN2, MAPK10, BIRC2, IVD, KCTD16, FADS2, DNPEP, CHRNA1, PRKCG, SLC16A1, SCN11A, FGB, OXCT1, DBI, SLC6A8, SGK2, TACR1, MTHFR, PLOD1, NR2C2, PLA2G4A, SLC12A5, NQO2, GSTK1, CTSV, BCR, GABRA2, BBOX1, SRR, HDC, DHCR7, CACNA1D, IL12A, WWP1, GSTA3, PLAUR, FABP4, HDAC2, GRIK4, HSD17B1, GMPS, BCAT1, CKMT1A, IMPDH2, KCNJ12, KCNJ3, CYP2C8, MRGPRX1, PADI1, CAD, MAOA, PGF, SLC47A2, NSDHL, DDR1, FFAR1, PLCG1, PPIF, ESRRA, DHRS3, PADI3, SLC2A2, B4GALT1, HSPA8, BRPF3, CCR4, ICAM1, GABRG2, PTGDR2, GPER1, SLC6A13, TERT, DDAH2, WAS, TLR3, NR5A2, ACSL1, DLG4, PSMB5, NFS1, MSMO1, LIAS, TRPV4, NEDD4, PTPMT1, GSTM5, GLYATL1, MST1R, B4GALT4, GJB6, EP300, PLK1, SHH, HTR2B, MMP26, SLC1A3, MMP28, DRD1, NTRK1, HSPB1, MMP2, TNFSF13B, PAK2, PLK2, IRF3, ADIPOR2, HCAR1, LPL, PAM, OXGR1, SUCLG2, ALOX15B, RALA, PIPOX, L3MBTL3, MYLK2, EBP, TPMT, CD55, MT-CO2, SLC16A3, CLCN1, SLC12A1, KCNMB1, LIMK2, GABRB2, GPR12, RALB, P2RY4, OPRL1, MYD88, NDUFA13, ADIPOR1, BAZ2B, KCNG4, MMP27, PIM3, TLR1, SCNN1B, PTPRS, CYP51A1, CHRNB3, CALR, AOC1, AOX1, PADI4, ATP6V1A, KCNK9, CRHR2, EIF4E, NDUFV1, PRKAA1, CACNB2, CACNG3, RDH14, AGTR2, HLA-A, SCNN1G, BMPR1A, HSD17B2, GRM1, CYP2C18, ELANE, CETP, GRIN2C, SLC25A2, SLC16A2, B4GALT2, ROS1, NFE2L2, SLC15A1, ACADSB, MAT2A, RAPGEF3, CDA, KAT2A, RNASE1, TUBB1, CTH, HGS, GJC3, STK33, GPT2, KCNH3, TPH2, SERPINA6, PDE5A, ATP1A4, WNT5A, SOAT1, CCNA2, EIF2AK3, CRYZ, RPS2, DNMT3A, FDFT1, TAC1, ACTR3, FRK, TYMP, RRM2, ALDH3A1, RBP1, NTSR2, CCL8, PSMB7, ITGA5, CTSL, FBP1, EIF2AK4, EPAS1, STK24, PRKACA, HNMT, SLC7A1, NDUFB3, MOCOS, PLCB2, GPI, UGT1A1, SLC25A5, KCNK1, PLEKHA1, TRPM8, BDKRB1, EIF4G1, NADSYN1, SELE, HSD17B3, NEK11, UTS2R, BCL2L2, SLC7A4, MAOB, ZNF215, FGF2, MTR, SLC5A1, KCNS1, SLC7A2, CACNA1F, PTPN4, PDK2, LDHAL6A, HTR5A, ACACA, GCSH, SORD, CSNK1A1, LCK, PSMB8, HRH1, PKD1, CYP2B6, TRPM3, EPHA3, HDAC9, GART, IL10, HCK, ERBB2, SLC7A9, CATSPER3, TNKS2, NFKB1, SLC5A11, SLC25A6, P3H2, MIF, GNAS, GAA, MAPK9, MMP8, SCN10A, NDC80, SMO, PTGR1, UGDH, GPX2, RBP4, NDUFC2, ACP1, SELL, KCNN2, PRKCZ, CDKN1A, MMP17, SHMT1, TUBA1A, DNM1L, F2RL1, CACNG2, BACE1, GCDH, CACNG6, YARS2, GCAT, CCR3, FDPS, SLC10A1, HSD17B10, NTRK2, GLO1, PAK4, TXNRD1, GAD1, GPR39, CYP2J2, GPR35, CXCL8, ITGB2, SLC3A1, SMURF2, AADACL2, GLUD2, KCNH5, ARG2, CTSS, PLCD1, CBS, GGT1, SGK1, SLC1A2, CELA1, LPAR5, TNFSF10, STK10, GGCX, TLR8, GSTA5, GNRH1, PDE6D, SUCLG1, CATSPER1, P2RX3, CERK, PARP15, S100A12, DOT1L, GUCY2C, CDK9, ACY1, GRM7, DCN, FADS1, HCN1, PKN1, SLC6A3, SDHB, DDAH1, SHBG, CDK5R1, A2M, DGAT2, ENPEP, AGER, PANX2, TNF, SDHD, EPHB3, NT5C2, KCNQ5, C8G, GPR18, GRIN2A, MDM4, PDE10A, CXCR4, SLC37A4, OAZ3, MT-ND4L, LRAT, RPL10L, TXN, FABP2, P4HTM, GABRA1, NTRK3, REN, F2R, KCNC2, P2RY10, HBB, PLA2G2A, HLCS, MDH1, GPX6, MAN1B1, TSPO, CACNG4, TUBB, ODC1, XDH, CHRND, AMHR2, ACKR3, ITGB3, CYSLTR1, KDM5D, IDH2, CMA1, TNK1, SLC6A1, FLNA, LIMK1, NNMT, LPA, RETSAT, CTSK, ADRB2, PYCR1, IARS2, PTGS2, ADRA2C, CBFB, GABRQ, GGPS1, JAK2, AOC3, P3H1, PTK2B, PYGL, SIGLEC1, LY96, COX7C, ENOX2, LHCGR, BST1, P2RY12, EPX, WASL, FDXR, PARS2, ASS1, SLC19A1, SRPK2, RFK, TUBA3D, POLE3, LIPE, CCNE1, CALCA, SH2B3, PLG, HCRTR2, PSMB9, SLC13A1, CYP21A2, MC2R, HPGD, DCLK2, CA3, ALDH1A3, PDE3B, UBE2N, FPGS, STS, FGFR4, SLC6A11, HAO1, PDPK1, SRMS, TLR2, GABRD, MGAM, MAPK8IP1, EIF2S1, CATSPER2, DLAT, CA14, S100A13, KCND3, HRAS, PDE4D, CHRFAM7A, PSMB4, IGF1R, ALDH3A2, GLI1, TRPC5, TYR, FGFR3, NGF, GADL1, ANXA5, CFD, KCNC1, SLC12A3, MMP15, LCMT1, THRA, DRD2, BRPF1, HIBCH, SCLY, GLUD1, RYR3, RENBP, SLC6A2, JAK3, MGST2, ME2, FFAR2
Column: Table1.xlsx-Table_S15-Table_S15_The_result_of_drug_target_correlation_analysis; Table1.xlsx-Table_S15-Unnamed_3

Paper: PMC12627068 (part 3 of 3)
